Paper: PMC12173071
Source: Rummagene, which extracts columns of genes from supplementary tables. Genes are given as human symbols even where the study used another organism, and not in the table's order.

Column: main.nxml-Table_4-MCODE
Genes (8): EFTUD2, NWD1, SF3B3, SF3B6, SMU1, SNRPE, SNRPN, WBP4

Column: main.nxml-Table_4-MNC
Genes (10): EFTUD2, H2AZ1, H3-5, HSP90AB1, POLR1C, RPS2, RPS3, RUVBL1, SNRPE, UBA52

Column: main.nxml-Table_4-DEGREE
Genes (10): EFTUD2, EIF4A3, H3-5, HSP90AB1, POLR1C, RPS2, RPS3, RUVBL1, SNRPE, UBA52

Column: main.nxml-Table_4-MCC
Genes (10): EFTUD2, NWD1, RPS3, SF3B3, SF3B6, SMU1, SNRPE, SNRPN, UBA52, WBP4
